Paper: PMC3669402
Gene lists read by software from the paper's tables and supplementary files (Rummagene). Names were converted to human gene symbols, whatever the organism studied; row order is not kept.

Column: pone.0064693.pdf-0-the_validated
Genes (17): ADAM29 CPE EPHB4 FBXO6 HABP2 HECW2 LRSAM1 LTN1 MAPK7 MMP12 MYLIP PHPT1 PTPRR RBBP6 TPSG1 TRIM6 XIAP

Column: pone.0064693.pdf-1-Gene_Symbol
Genes (6): CACNA2D3 GRIA4 KCNC4 PPIL2 TRPC6 TWF2

Column: pone.0064693.s005.xlsx-Sheet1-SYMBOL
Caption: cell viability was >90% of the negative control (1,627 genes). Three hundred hits (10.9%; **Table S3**)  List of genes from the primary screen that showed significant (>3SD of the negative control) differences in invasion upon silencing and did not produce substantial host cell death (>90% viability). Gene identification numbers and names are shown.(XLSX)  Click here for additional data file
Genes (280): ABCC8 ACE ACP1 ACR ADAM2 ADAM20 ADAM21 ADAM29 ADAMTS17 ADAMTS20 ADAMTS4 ADAMTS5 ADAMTS7 ADAMTSL1 ADRB2 ALDH18A1 ALPP ANAPC11 ARIH1 ASB1 ASB15 ASB2 ASPRV1 ATG4C AURKC BARD1 BAZ1B BFAR BIRC6 BMI1 BMPR2 BRPF1 C1RL CACNA2D3 CALM3 CAMK4 CAPN9 CASP4 CCR8 CDC25A CDC25C CDKL2 CDKN2C CGRRF1 CHEK2 CHKA CHRNA7 CLCN2 CLCN6 CLPX CNDP2 CNGA1 CORIN CPE CPN1 CR1 CSNK1A1L CTSF CTSK CTSZ DHH DLG1 DPEP3 DPF2 DUSP1 DUSP11 DUSP6 DUSP7 ECEL1 EEA1 EEF2K EFNB3 EIF2AK3 EPHA6 EPHB4 FAP FBXL15 FBXL16 FBXL18 FBXL5 FBXO33 FBXO6 FBXW5 FSD1L FXYD4 FXYD6 FYN G2E3 G6PC1 GABRB1 GLRA2 GPR146 GRIA4 GRIK2 GRIN2B GZMB GZMH HABP2 HECW2 HERC4 HTR3A HTR6 IHH IKBKE IKBKG INPP1 INPP5B INPP5D INTS12 IPMK IRAK1 ITPKC ITPR1 JADE3 KCNA4 KCNC4 KCNH3 KCNK9 KDM5C KEL KLK12 KLK4 KMT2C KRTAP5-9 LMLN LONRF3 LRSAM1 LTN1 MAP2K5 MAPK10 MAPK7 MAPKAPK2 MARCHF10 MARK3 MARK4 MC4R MEFV MEP1A MEP1B METAP1 MEX3B MEX3C MEX3D MMP12 MMP14 MMP15 MMP17 MMP7 MNAT1 MTMR2 MTMR3 MTMR4 MTMR9 MUL1 MUSK MYLIP NAGK NT5C1B NUDT15 NUDT9 OMA1 P2RY2 PAN2 PBK PCGF5 PCSK1 PDC PDIA3 PDZRN3 PFKFB2 PFKM PGK1 PHEX PHF5A PHPT1 PIK3C2B PIK3C3 PLPP1 PPEF1 PPIL2 PPP1R2 PPP1R3D PPP3CB PPP6C PRICKLE2 PRICKLE3 PRKCB PROZ PRPF19 PRSS48 PSMB5 PSMB8 PTP4A1 PTP4A2 PTPRB PTPRE PTPRF PTPRM PTPRO PTPRR RAB40C RBBP6 RBX1 RCE1 RFWD3 RHBDL2 RLIM RNF103 RNF121 RNF125 RNF126 RNF130 RNF208 RNF217 RNF25 RNF26 RNF34 RNF43 RNF44 RSF1 SCN3B SEC11A SEC11C SENP3 SENP7 SENP8 SH3RF1 SHH SNRK SOCS7 SPPL2C STYK1 TBK1 TLL1 TLL2 TMPRSS6 TNFRSF25 TNIK TPSG1 TPTE TPTE2 TRAF4 TRIM10 TRIM11 TRIM25 TRIM28 TRIM31 TRIM41 TRIM42 TRIM46 TRIM55 TRIM59 TRIM6 TRIM60 TRIM69 TRIM72 TRPC6 TWF2 TYSND1 UBA6 UBE2B UBE2D2 UBOX5 UCHL5 UHRF1 UQCRC1 USP28 USP31 USP33 USP48 USP6 USP7 VIPR1 VPS8 WHR1 XCR1 XIAP ZNF547 ZNF592 ZNRF1
